Paper: PMC7606457
Gene lists read by software from the paper's tables and supplementary files (Rummagene). Names were converted to human gene symbols, whatever the organism studied; row order is not kept.

Column: 41598_2020_75935_MOESM1_ESM.docx-1-The_entire_exon_regions_312_genes
Caption: lesions (up to four). The characteristics of patients and tumors are summarized in Table **S1**  Supplementary Tables
Genes (41): ABL1, ABL2, ACVR1, ACVR1B, ADGRA2, AKT1, AKT2, AKT3, ALK, ALOX12B, ANKRD11, APC, AR, ARAF, ARID1A, ARID1B, ARID2, ARID5B, ASXL1, ASXL2, ATF1, ATM, ATR, ATRX, AURKA, AURKB, AXIN1, AXIN2, AXL, B2M, BAP1, BARD1, BCL2, BCL2L1, BCL6, BCORL1, BCR, BIRC3, BMPR1A, CASP8, RET

Column: 41598_2020_75935_MOESM1_ESM.docx-1-The_entire_exon_regions_312_genes_1
Caption: lesions (up to four). The characteristics of patients and tumors are summarized in Table **S1**  Supplementary Tables
Genes (41): BCOR, BCR, BLM, BRAF, BRCA1, BRCA2, BRD4, BRIP1, BTK, CARD11, CBFB, CBL, CCND1, CCND2, CCND3, CCNE1, CD274, CD79A, CD79B, CDC73, CDH1, CDK12, CDK4, CDK6, CDK8, CHD2, CHD4, CHUK, CSF3R, CUL4A, CUL4B, CYLD, DNMT1, DNMT3B, EIF4E, ELOC, EPCAM, ERCC2, EWSR1, FCGR2B, ROS1

Column: 41598_2020_75935_MOESM1_ESM.docx-1-The_entire_exon_regions_312_genes_2
Caption: lesions (up to four). The characteristics of patients and tumors are summarized in Table **S1**  Supplementary Tables
Genes (41): BRAF, CDKN1A, CDKN1B, CDKN1C, CDKN2A, CDKN2B, CDKN2C, CEBPA, CHD1, CHEK1, CHEK2, CIC, CREBBP, CRKL, CRLF2, CSF1R, CTCF, CTNNB1, CUL3, DAXX, DDR2, DICER1, DNMT3A, DOT1L, EGFR, FGF12, FGF14, FRS2, FYN, GABRA6, GATA6, H3C7, HDAC1, HDAC2, HDAC4, HSP90AA1, IGF1, INPP4A, INSR, IRF2, TMPRSS2

Column: 41598_2020_75935_MOESM1_ESM.docx-1-The_entire_exon_regions_312_genes_3
Caption: lesions (up to four). The characteristics of patients and tumors are summarized in Table **S1**  Supplementary Tables
Genes (40): ABRAXAS1, EMSY, EP300, EPHA3, EPHA5, EPHA7, EPHB1, ERBB2, ERBB3, ERBB4, ERCC1, ERG, ERRFI1, ESR1, EZH2, FANCA, FANCC, FANCD2, FANCE, FANCG, FANCI, FANCL, FAT1, FAT3, KAT6A, KEL, LATS2, MAGI2, MAP3K13, MAPK3, MAX, MDC1, MST1, MST1R, NCOR1, NEB, NOTCH4, NR4A3, NRG1, PAK1

Column: 41598_2020_75935_MOESM1_ESM.docx-1-The_entire_exon_regions_312_genes_4
Caption: lesions (up to four). The characteristics of patients and tumors are summarized in Table **S1**  Supplementary Tables
Genes (41): EWSR1, FBXW7, FGF19, FGF3, FGF4, FGFR1, FGFR2, FGFR3, FGFR4, FH, FLCN, FLT1, FLT3, FLT4, FOXO1, FOXP1, FUBP1, GALNT12, GATA1, GATA2, GATA3, GLI1, GNA11, GNAQ, GNAS, PAK3, PAK5, PARP2, PARP3, PARP4, PGR, PIK3C2G, PIK3CD, PIM1, PPP6C, PREX2, PTK2, PTPRS, PTPRT, QKI, RASA1

Column: 41598_2020_75935_MOESM1_ESM.docx-1-The_entire_exon_regions_312_genes_5
Caption: lesions (up to four). The characteristics of patients and tumors are summarized in Table **S1**  Supplementary Tables
Genes (41): FGFR1, GRIN2A, GRM3, GSK3B, GSTM1, GSTT1, H3-3A, HGF, HNF1A, HNF1B, HRAS, IDH1, IDH2, IGF1R, IGF2, IKBKE, IKZF1, IL7R, INHBA, INPP4B, IRF4, IRS2, JAK1, JAK2, JAK3, RECQL4, RHOA, RPS6KA4, RPS6KB2, RUNX1T1, SH2B3, SLIT2, SMARCD1, SNCAIP, STAT5A, STK40, TAF1, TCF3, TCF7L2, TMPRSS2, TRAF2

Column: 41598_2020_75935_MOESM1_ESM.docx-1-The_entire_exon_regions_312_genes_6
Caption: lesions (up to four). The characteristics of patients and tumors are summarized in Table **S1**  Supplementary Tables
Genes (41): APCDD1, ARFRP1, BACH1, BBC3, BCL10, BCL2L11, BCL2L2, BTG1, CALR, DLX2, FGFR2, KDM5A, KDM5C, KDM6A, KDR, KEAP1, KIT, KMT2A, KMT2C, KMT2D, KRAS, LATS1, LMO1, LRP1B, MAP2K1, MAP2K2, MAP2K4, MAP3K1, MCL1, MDM2, MDM4, MED12, MEF2B, MEN1, MET, TRAF7, TRRAP, ZFHX3, ZNF217, ZNF703, ZNRF3

Column: 41598_2020_75935_MOESM1_ESM.docx-1-The_entire_exon_regions_312_genes_7
Caption: lesions (up to four). The characteristics of patients and tumors are summarized in Table **S1**  Supplementary Tables
Genes (41): CD276, CENPA, CRBN, CTLA4, CTNNA1, CXCR4, CYP17A1, DCUN1D1, DIS3, DNAJB1, E2F3, EED, EGFL7, EIF1AX, EIF4A2, ERCC3, FGFR3, MITF, MLH1, MLH3, MPL, MRE11, MSH2, MSH3, MSH6, MTOR, MUTYH, MYC, MYCL, MYCN, MYD88, NBN, NF1, NF2, NFE2L2, NFKBIA, NKX2-1, NOTCH1, NOTCH2, NOTCH3, NPM1

Column: 41598_2020_75935_MOESM1_ESM.docx-1-The_entire_exon_regions_312_genes_8
Caption: lesions (up to four). The characteristics of patients and tumors are summarized in Table **S1**  Supplementary Tables
Genes (41): ERCC4, ERCC5, FANCM, FAS, FGF10, FGF23, FGF6, FGF7, FOXA1, GATA4, GID4, GNA13, GPS2, H3-3B, H3C14, HOXB13, MET, NRAS, NSD1, NTHL1, NTRK1, NTRK2, NTRK3, NUP93, PALB2, PAX5, PBRM1, PDGFRA, PDGFRB, PIK3CA, PIK3CB, PIK3CG, PIK3R1, PIK3R2, PLCG2, PMS1, PMS2, POLD1, POLE, PPP2R1A, PRKN

Column: 41598_2020_75935_MOESM1_ESM.docx-1-The_entire_exon_regions_312_genes_9
Caption: lesions (up to four). The characteristics of patients and tumors are summarized in Table **S1**  Supplementary Tables
Genes (40): HSD3B1, ICOSLG, ID3, IFNGR1, IL10, INHA, KLF4, KLHL6, LYN, LZTR1, MALT1, MAP3K14, MAPK1, MGA, MYOD1, NCOA3, NRG1, PPP2R2A, PRDM1, PRKAR1A, PRKDC, PTCH1, PTPN11, PTPRD, RAC1, RAD50, RAD51, RAD51B, RAD51C, RAD51D, RAD52, RAD54L, RAF1, RARA, RB1, RBM10, RET, RICTOR, RNF43, ROS1

Column: 41598_2020_75935_MOESM1_ESM.docx-1-The_entire_exon_regions_312_genes_10
Caption: lesions (up to four). The characteristics of patients and tumors are summarized in Table **S1**  Supplementary Tables
Genes (41): NEGR1, NKX3-1, NTRK1, PARP1, PDCD1, PDCD1LG2, PDK1, PDPK1, PHOX2B, PIK3C2B, PIK3C3, PIK3R3, PLK2, PMAIP1, PNRC1, PPM1D, PRKCI, RPTOR, RUNX1, SDHA, SDHB, SDHC, SDHD, SETD2, SF3B1, SLX4, SMAD2, SMAD3, SMAD4, SMARCA4, SMARCB1, SMO, SOX9, SPEN, SPOP, SPTA1, SRC, SRSF2, STAG2, STAT3, STAT5B

Column: 41598_2020_75935_MOESM1_ESM.docx-1-The_entire_exon_regions_312_genes_11
Caption: lesions (up to four). The characteristics of patients and tumors are summarized in Table **S1**  Supplementary Tables
Genes (41): AMER1, COP1, NTRK2, PRSS8, RAB35, RAD21, RANBP2, REL, RHEB, RIT1, RPA1, RYBP, SDHAF2, SH2D1A, SHQ1, SOX10, SOX17, STAT4, STK11, SUFU, SYK, TBX3, TERT, TET2, TGFBR2, TNFAIP3, TNFRSF14, TNFSF11, TOP1, TP53, TP63, TSC1, TSC2, TSHR, U2AF1, VEGFA, VHL, WRN, WT1, XPO1, XRCC2

Column: 41598_2020_75935_MOESM1_ESM.docx-1-The_entire_exon_regions_312_genes_12
Caption: lesions (up to four). The characteristics of patients and tumors are summarized in Table **S1**  Supplementary Tables
Genes (39): CCN6, FANCF, FOXL2, GREM1, H1-2, H2BC5, H3-4, H3-5, H3C1, H3C10, H3C11, H3C12, H3C13, H3C2, H3C3, H3C4, H3C6, H3C8, IRS1, JUN, NTRK3, POM121L12, SOCS1, SOX2, SUZ12, TACC3, TENT5C, TET1, TGFBR1, TMEM127, TOP2A, VEGFB, VEGFC, VTCN1, XIAP, XRCC3, YAP1, ZBTB2, ZRSR2

Column: 41598_2020_75935_MOESM1_ESM.docx-2-Gene
Caption: lesions (up to four). The characteristics of patients and tumors are summarized in Table **S1**  Supplementary Tables
Genes (158): ABL1, ALK, ANKRD11, APC, APCDD1, AR, ARID1B, ATM, ATRX, BAP1, BCL2, BCL2L2, BCOR, BRAF, BRCA1, BTK, CARD11, CASP8, CCND2, CCND3, CDK4, CDKN1A, CDKN2A, CHD2, CHEK2, CREBBP, CUL4A, DAXX, DNAJB1, DOT1L, E2F3, EGFR, EMSY, EP300, EPHA3, EPHA5, EPHA7, ERBB2, ERBB3, ERBB4, ERCC1, ERRFI1, FANCD2, FANCI, FAT1, FAT3, FBXW7, FGF12, FLT1, FLT4, FUBP1, GALNT12, GATA2, GATA3, GATA6, GLI1, GNAS, GSK3B, H3-4, H3C2, HDAC2, HGF, HNF1A, IKBKE, IKZF1, IL7R, INHA, INHBA, IRS2, JAK1, KAT6A, KDM5A, KDM5C, KDR, KEL, KIT, KMT2C, KRAS, LATS2, LRP1B, MAGI2, MAP2K1, MCL1, MDM2, MED12, MEN1, MET, MITF, MLH1, MLH3, MPL, MTOR, NBN, NCOR1, NF1, NFE2L2, NFKBIA, NKX2-1, NOTCH3, NPM1, NR4A3, NTHL1, NTRK1, NTRK3, PAK3, PAK5, PALB2, PARP2, PAX5, PDGFRA, PGR, PIK3C2G, PIK3CA, PIK3CG, PIK3R1, PIM1, PMS2, POLD1, POLE, POM121L12, PREX2, PRKDC, PRKN, PTEN, PTPRD, PTPRT, RAD52, RANBP2, RASA1, RB1, RBM10, RICTOR, RPS6KA4, RUNX1T1, SDHA, SETD2, SLX4, SMAD2, SMAD4, SMARCA4, SMO, SOX17, SPEN, SPOP, SPTA1, STAG2, STAT3, STK11, TBX3, TERT, TGFBR2, TOP1, TP53, TSHR, VEGFA, WRN, XPO1, ZNF703
